Paper: PMC5552042
Source: Rummagene, which extracts columns of genes from supplementary tables. Genes are given as human symbols even where the study used another organism, and not in the table's order.

Column: v1.xml-Table_1-Gene_s
Genes (7): APC ATM STK11 PRSS1 TP53 CDKN2A BRCA2
